Paper: PMC10805710
Gene lists read by software from the paper's tables and supplementary files (Rummagene). Names were converted to human gene symbols, whatever the organism studied; row order is not kept.

Column: 41598_2023_48103_MOESM3_ESM.xlsx-info_genes-Unnamed_2; 41598_2023_48103_MOESM3_ESM.xlsx-informative_SNP-Unnamed_4
Genes (5): MUTYH, PLOD1, B3GALNT2, GBE1, STX17
